Paper: PMC9979842
Gene lists read by software from the paper's tables and supplementary files (Rummagene). Names were converted to human gene symbols, whatever the organism studied; row order is not kept.

Column: LSA-2023-01928_TableS5.xlsx-chr6_upreg_LUAD-Ensembl; LSA-2023-01928_TableS5.xlsx-chr6_upreg_LUAD-Gene_name
Genes (8): BRD2 H4C8 HSPA1A HSPA1B HSPA1L PRRC2A PTP4A1 STK38

Column: LSA-2023-01928_TableS5.xlsx-chr7_downreg_LUAD-Ensembl; LSA-2023-01928_TableS5.xlsx-chr7_downreg_LUAD-Gene_name
Genes (5): CLDN3 COPG2 IQCE KLHL7 SNX13

Column: LSA-2023-01928_TableS5.xlsx-chr19_upreg_LUAD-Ensembl
Genes (24): ALKBH7 ATF5 CARM1 CCDC9 CREB3L3 CSNK1G2 CXCL17 DPP9 EEF2 FSTL3 GADD45B GPX4 HIF3A HNRNPL ILF3 MAP2K7 MBD3 MIDN NDUFS7 PLEKHG2 PWWP3A RPL36 TRIP10 ZC3H4

Column: LSA-2023-01928_TableS5.xlsx-chr19_upreg_LUAD-Gene_name
Genes (23): ALKBH7 ATF5 CARM1 CCDC9 CREB3L3 CSNK1G2 CXCL17 DPP9 EEF2 FSTL3 GADD45B GPX4 HIF3A HNRNPL ILF3 MAP2K7 MBD3 MIDN NDUFS7 PLEKHG2 RPL36 TRIP10 ZC3H4

Column: LSA-2023-01928_TableS5.xlsx-chr19_upreg_LUSC-Ensembl
Genes (23): ALKBH7 CARM1 CCDC9 CREB3L3 CSNK1G2 CXCL17 DPP9 EEF2 FBXO27 FSTL3 GADD45B GPX4 HIF3A ILF3 MAP2K7 MBD3 MIDN NDUFS7 PLEKHG2 PWWP3A RPL36 SIX5 TRIP10

Column: LSA-2023-01928_TableS5.xlsx-chr19_upreg_LUSC-Gene_name
Genes (22): ALKBH7 CARM1 CCDC9 CREB3L3 CSNK1G2 CXCL17 DPP9 EEF2 FBXO27 FSTL3 GADD45B GPX4 HIF3A ILF3 MAP2K7 MBD3 MIDN NDUFS7 PLEKHG2 RPL36 SIX5 TRIP10

Column: LSA-2023-01928_TableS5.xlsx-chr19_downreg_LUAD-Ensembl; LSA-2023-01928_TableS5.xlsx-chr19_downreg_LUAD-Gene_name
Genes (6): BTBD2 DUS3L TNFSF14 UHRF1 ZBTB7A ZNF414

Column: LSA-2023-01928_TableS5.xlsx-chr19_downreg_LUSC-Ensembl; LSA-2023-01928_TableS5.xlsx-chr19_downreg_LUSC-Gene_name
Genes (8): BTBD2 DUS3L LDLR SHFL TNFSF14 UHRF1 ZBTB7A ZNF414

Column: LSA-2023-01928_TableS3.xlsx-B56_binding_motif-Table_S3_B56_docking_motifs_in_PP2A_RAS-regulated_epigenetics_proteins
Genes (23): CHD3 DNMT1 DOT1L GATAD2A HDAC1 HDAC2 KDM1A MBD3 MTA1 MTA2 NCOR1 NIPBL RBBP4 RBBP7 RNF168 RNF20 SETD2 SIN3A SMARCA4 SMARCAD1 SUDS3 TP53BP1 TRIM28
